Gene lists read by software from the paper's tables and supplementary files (Rummagene). Names were converted to human gene symbols, whatever the organism studied; row order is not kept.

Genes (1901): AAK1, AASDHPPT, ABAT, ABCA2, ABCB9, ABCG2, ABCG4, ABHD10, ABHD12, ABHD14A, ABHD17B, ABHD8, ABI2, ABR, ACBD5, ACBD7, ACHE, ACOT7, ACOT8, ACSBG1, ACSL3, ACSL6, ACTL6B, ACTR3B, ACTR6, ACYP1, ACYP2, ADAM11, ADAM22, ADAM23, ADAP1, ADARB2, ADCY1, ADCY2, ADCY8, ADCYAP1, ADCYAP1R1, ADD2, ADGRA1, ADGRB1, ADGRB2, ADGRB3, ADGRL1, ADGRL3, ADORA1, AGAP1, AGAP2, AGAP3, AGBL4, AGPAT4, AHCYL1, AHI1, AIFM3, AIG1, AIRE, AJAP1, AK5, AK7, AKAP11, AKTIP, ALDH5A1, ALDH6A1, ALDH7A1, ALDOC, ALK, ALKBH6, AMBN, AMER2, AMER3, AMIGO1, AMN1, AMPH, AMZ1, ANAPC13, ANK2, ANK3, ANKFN1, ANKIB1, ANKRD34B, ANKRD34C, ANKRD40, ANKRD46, ANKRD54, ANKRD55, ANKS1B, ANLN, ANO4, ANP32E, AP2B1, AP3B2, AP3M2, AP4S1, APBA1, APBA2, APBB1, APC, APC2, APLNR, APLP1, APP, AQP4, ARF3, ARFGEF3, ARHGAP21, ARHGAP22, ARHGAP35, ARHGAP44, ARHGDIG, ARHGEF33, ARHGEF4, ARK2C, ARL3, ARL6, ARL6IP1, ARL8A, ARNT2, ARPP19, ARV1, ASAH2B, ASB1, ASCL5, ASF1A, ASIC1, ASIC2, ASPHD1, ASPNAT, ASRGL1, ASTN1, ASTN2, ATAT1, ATCAY, ATG4C, ATL1, ATMIN, ATOX1, ATP13A2, ATP1A3, ATP1B1, ATP1B2, ATP2B2, ATP6V0A1, ATP6V0B, ATP6V0C, ATP6V0D1, ATP6V0E2, ATP6V1A, ATP6V1B2, ATP6V1C1, ATP6V1D, ATP6V1E1, ATP6V1F, ATP6V1G2, ATP6V1H, ATP8A2, ATP9A, ATXN10, ATXN7L3, ATXN7L3B, AVP, B3GALNT1, B3GALT1, B3GAT1, B3GAT2, B3GAT3, B3GNT4, B4GALNT1, B4GALNT4, B4GALT6, B4GAT1, BAALC, BAG4, BAIAP3, BARHL1, BARHL2, BASP1, BCAN, BCAS1, BCAS2, BCL2L2, BEAN1, BEGAIN, BEND6, BHLHA9, BLCAP, BLOC1S2, BMERB1, BORCS5, BORCS8, BPGM, BRF1, BRINP1, BRINP2, BRINP3, BRMS1L, BRSK1, BRSK2, BSCL2, BSN, BSX, BTBD17, BTBD2, BTBD3, BTBD9, BTRC, C10orf105, C10orf90, C11orf87, C12orf76, C14orf132, C18orf32, C19orf25, C19orf73, C1QL1, C1QL2, C1QL3, C1QTNF4, C1orf122, C1orf216, C1orf50, C1orf52, C1orf87, C20orf203, C22orf42, C2CD2L, C2CD4C, C2orf69, C2orf72, C2orf80, C4orf33, C4orf50, C7orf57, C8orf34, C9orf78, CA10, CA11, CABCOCO1, CABLES1, CABP1, CABP7, CACNA1A, CACNA1B, CACNA1E, CACNA1G, CACNA1I, CACNA2D3, CACNB4, CACNG2, CACNG3, CACNG4, CACNG5, CACNG7, CACNG8, CACYBP, CADM1, CADM2, CADM3, CADM4, CADPS, CALB1, CALB2, CALCB, CALCR, CALHM1, CALM1, CALM2, CALM3, CALN1, CALY, CAMK1G, CAMK2A, CAMK2B, CAMK2N1, CAMK2N2, CAMK4, CAMKMT, CAMKV, CAMTA1, CARMIL3, CARNS1, CARTPT, CASD1, CASKIN1, CBLN1, CBLN2, CBLN4, CBX1, CBX5, CCDC106, CCDC175, CCDC177, CCDC181, CCDC184, CCDC28A, CCDC85A, CCDC88A, CCDC92, CCK, CCM2, CCP110, CCSAP, CD200, CDH10, CDH18, CDH20, CDH22, CDH4, CDH8, CDH9, CDIP1, CDK14, CDK18, CDK2AP1, CDK5, CDK5R1, CDK5R2, CDKN2D, CDS2, CELF3, CELF4, CELF5, CELF6, CELSR3, CEND1, CENPB, CEP15, CEP19, CEP97, CERCAM, CERS1, CERS5, CFAP126, CFAP20, CFAP263, CFAP36, CFAP73, CFAP90, CFC1, CFC1B, CFDP1, CGREF1, CHADL, CHAT, CHCHD6, CHD5, CHL1, CHN1, CHRM5, CHRNA7, CHRNB2, CHST1, CHST10, CHST6, CIMIP5, CINP, CISD2, CIT, CKMT1B, CLASP2, CLCN3, CLCN6, CLDND1, CLEC2L, CLEC9A, CLIP2, CLIP3, CLSTN1, CLSTN3, CLUL1, CLVS1, CLVS2, CMAS, CMC2, CMIP, CMTM4, CNDP1, CNGB1, CNIH2, CNIH3, CNMD, CNNM1, CNP, CNRIP1, CNTN1, CNTN2, CNTN5, CNTNAP1, CNTNAP2, CNTNAP4, CNTNAP5, COA5, COBL, COL20A1, COL9A1, COL9A2, COLGALT2, COMMD9, COPS9, CORO2B, CORT, COX6A1, CPE, CPEB1, CPEB3, CPLANE2, CPLX1, CPLX2, CPNE2, CPNE6, CPNE7, CPNE9, CPT1C, CRB1, CRB2, CREG2, CRH, CRHBP, CRIPT, CRMP1, CRTC1, CRYGA, CRYGD, CSMD1, CSMD2, CSMD3, CSPG5, CSRNP3, CST3, CSTPP1, CTBP1, CTNNA2, CTNNA3, CTNND2, CTTNBP2, CTXN1, CTXN2, CTXND1, CX3CR1, CXXC4, CYB5D2, CYFIP2, CYP46A1, CYRIA, DAGLA, DBNDD1, DBNDD2, DBX2, DCAKD, DCK, DCLK1, DCLK2, DCTN1, DCTN6, DDA1, DDAH1, DDHD2, DEAF1, DEF8, DENND5A, DENND5B, DENND6B, DGKB, DIP2B, DIPK1A, DIPK1B, DIPK1C, DIRAS2, DIRAS3, DISP2, DISP3, DLEU7, DLG2, DLG4, DLGAP1, DLGAP2, DLGAP3, DLL3, DLX1, DLX2, DLX6, DMTN, DNAH9, DNAJB2, DNAJC12, DNAJC18, DNAJC5, DNAJC6, DNAJC7, DNAL1, DNER, DNM1, DNM1L, DNM3, DOC2A, DOCK3, DOHH, DOK5, DOK6, DPF1, DPP10, DPP6, DPY30, DPYSL2, DPYSL4, DPYSL5, DRD1, DRD5, DSCAM, DSCAML1, DSTYK, DTD1, DTNA, DTNB, DTNBP1, DYDC2, DYNC1I1, DYNC1LI2, DYNLL1, DYNLL2, DYNLRB1, DYNLT2B, DYNLT5, DZIP1, DZIP3, EAF1, ECE2, ECEL1, EEF1E1, EFNB3, EFR3B, EHD3, EHMT2, EID2, EID2B, EIF4E, EIF4E1B, EIPR1, ELAVL2, ELAVL3, ELAVL4, ELFN2, ELMOD1, ELOVL2, EML2, ENC1, ENHO, ENKUR, ENO2, ENO4, ENOPH1, ENTREP2, EPB41L1, EPB41L3, EPDR1, EPHA5, EPHA8, EPHX4, EPN2, ERBB4, ERBIN, ERC2, ERI3, ERICH3, ERMN, ETFRF1, ETNPPL, EVI2A, EVI5L, EVL, FABP7, FAIM2, FAM107A, FAM110B, FAM131B, FAM131C, FAM163B, FAM168A, FAM169A, FAM171A1, FAM171A2, FAM171B, FAM174A, FAM181B, FAM216A, FAM217B, FAM219A, FAM222A, FAM234B, FAM237A, FAM241B, FAM43B, FAM47E, FAM81A, FAM90A1, FARSA, FAXC, FBLL1, FBXL16, FBXL2, FBXO2, FBXO36, FBXO41, FBXO44, FBXO45, FBXW11, FCHO1, FDX2, FEZ1, FEZF1, FEZF2, FGF1, FGF17, FGF20, FGFBP3, FIG4, FKBP1B, FLRT1, FLYWCH2, FMN2, FMNL2, FN3K, FNDC10, FNDC9, FOXB1, FOXB2, FOXD4, FOXD4L3, FOXRED1, FOXRED2, FREM3, FRMD5, FRMPD2, FRRS1L, FRS3, FSD1, FSD1L, FSTL4, FSTL5, FUT9, FXYD6, FXYD7, FYN, FZD3, FZD9, G3BP2, GAB2, GABARAPL2, GABBR1, GABBR2, GABRA1, GABRA2, GABRA4, GABRA5, GABRB1, GABRB2, GABRB3, GABRD, GABRG1, GABRG2, GABRG3, GAD1, GAD2, GALNT13, GALNT16, GALNT9, GALNTL6, GALP, GALR3, GAP43, GAREM2, GBX2, GCSH, GDAP1, GDAP1L1, GDF1, GDF11, GDPD1, GET1, GFAP, GHRH, GJC2, GJD4, GLRA1, GLRA3, GLRB, GLUD1, GMFB, GNA12, GNAL, GNAO1, GNAS, GNAZ, GNB1, GNB5, GNG13, GNG2, GNG3, GNG4, GNG7, GNG8, GNL1, GOLGA7, GOLGA7B, GPC5, GPHN, GPM6A, GPR137C, GPR139, GPR148, GPR149, GPR151, GPR158, GPR162, GPR19, GPR26, GPR27, GPR3, GPR37, GPR37L1, GPR45, GPR52, GPR6, GPR61, GPR62, GPR75, GPR83, GPR85, GPRC5B, GPRIN1, GRIA1, GRIA2, GRIA4, GRID1, GRID2, GRIK1, GRIK2, GRIK4, GRIN1, GRIN2B, GRIN2D, GRIN3A, GRM1, GRM3, GRM4, GRM5, GRM7, GRM8, GSG1L, GSK3A, GSK3B, GSX1, GUCY1B1, HABP4, HACD3, HACE1, HAGHL, HAP1, HAPLN2, HAPLN4, HARS1, HCN2, HCN3, HCRT, HCRTR1, HCRTR2, HDAC11, HDC, HDDC2, HDGFL3, HDHD2, HECW1, HEPACAM, HES5, HHIPL1, HIGD1A, HINT3, HIP1R, HIPK2, HMGCLL1, HMX1, HPCA, HPCAL1, HPCAL4, HRAS, HRH3, HRK, HS3ST4, HS3ST5, HSBP1, HSD11B1L, HSDL1, HSP90AA1, HSPA13, HSPBP1, HTR1A, HTR1E, HTR5A, HTR6, ICA1L, IDNK, IFI27L2, IFNA21, IFNW1, IFT27, IGFL4, IGIP, IGLON5, IGSF21, IGSF8, IL17D, ILDR2, IMMP1L, IMPACT, INA, INPP5F, INSM2, INSYN1, INSYN2A, IQCE, IQCK, IQSEC3, ISCA1, ITFG1, ITM2C, ITPK1, ITPKB, JAKMIP1, JAKMIP2, JAKMIP3, JPH3, JPH4, KBTBD11, KBTBD6, KCNA2, KCNA6, KCNAB2, KCNB2, KCNC1, KCNC2, KCNC4, KCND2, KCNF1, KCNG4, KCNH3, KCNH4, KCNH5, KCNH8, KCNIP1, KCNIP4, KCNJ10, KCNJ6, KCNJ9, KCNK10, KCNK18, KCNK4, KCNK9, KCNMB2, KCNN1, KCNQ2, KCNQ3, KCNS2, KCNT1, KCNV1, KCTD16, KCTD17, KCTD2, KCTD4, KCTD8, KHDC1, KHDRBS2, KIAA0319, KIAA0408, KIAA0513, KIAA0930, KIAA1549, KIAA1549L, KIAA2012, KIF1A, KIF1B, KIF21A, KIF21B, KIF26B, KIF3A, KIF3B, KIF3C, KIF5A, KIF5C, KIF6, KIFAP3, KIRREL3, KISS1R, KLC1, KLC2, KLHDC10, KLHL1, KLHL2, KLHL32, KLHL35, KLHL5, KLRC2, KLRC3, KNCN, KNDC1, KRT222, L3MBTL1, LACC1, LAMP5, LAMTOR3, LANCL1, LANCL2, LCMT1, LDLRAD4, LGALS16, LGI1, LGI3, LHFPL3, LHFPL4, LHFPL5, LHPP, LHX5, LIG4, LIMK1, LIN52, LIN7B, LINGO1, LINGO2, LIX1, LLGL1, LMBRD2, LMO1, LMTK3, LONRF2, LPAR1, LPCAT4, LRAT, LRFN1, LRFN2, LRFN5, LRP11, LRP1B, LRP2BP, LRRC23, LRRC3B, LRRC4, LRRC49, LRRC4B, LRRC4C, LRRC55, LRRC7, LRRN1, LRRN2, LRRTM1, LRRTM2, LRRTM3, LRRTM4, LRTM2, LSAMP, LUZP2, LY6H, LYNX1, LYPD1, LYPD6, LYRM9, LYSMD2, LZTS3, MADD, MAG, MAGEF1, MAGEL2, MAGI2, MANEAL, MAP1A, MAP1B, MAP1LC3A, MAP1LC3B, MAP2, MAP2K1, MAP2K4, MAP3K10, MAP3K13, MAP3K9, MAP4K4, MAP6, MAP6D1, MAP7, MAP9, MAPK1, MAPK10, MAPK3, MAPK4, MAPK8IP2, MAPK8IP3, MAPK9, MAPRE2, MAPRE3, MAPT, MARCKSL1, MARK1, MAST1, MATK, MATR3, MBLAC2, MBOAT2, MBP, MC3R, MC4R, MCF2L2, MCHR1, MCUR1, MDGA2, MEAF6, MED10, MED12L, MED29, MEGF10, MEGF11, MEGF8, MESP2, METRN, METTL21A, MFAP3L, MFRP, MGAT3, MGAT5B, MICU3, MINAR2, MLC1, MLF2, MLLT11, MMD2, MMP16, MMP17, MMP24, MOAP1, MOBP, MOCS2, MOG, MORF4L1, MORN4, MPP2, MRFAP1, MRFAP1L1, MRGPRE, MRO, MRPL48, MRPL57, MRPS14, MSANTD1, MT3, MTCL3, MTMR7, MTMR9, MTSS2, MTURN, MVB12B, MYH15, MYO5A, MYRIP, MYT1, MYT1L, MZT1, NAA38, NABP2, NACAD, NACC2, NALCN, NALF1, NANOS3, NAP1L4, NAP1L5, NAPB, NAPG, NAT14, NAT16, NCALD, NCAM1, NCAM2, NCAN, NCDN, NCS1, NDFIP1, NDN, NDRG2, NDRG3, NDRG4, NDST3, NDUFA5, NDUFB8, NECAB1, NECAB2, NECAP1, NEFM, NEIL2, NEK11, NELL1, NELL2, NENF, NETO1, NEURL1, NEUROD2, NEUROD6, NF2, NGB, NGRN, NHLH1, NHLH2, NICOL1, NIM1K, NIPA1, NIPAL3, NKAIN2, NKAIN3, NKAIN4, NKIRAS1, NKX2-2, NKX2-4, NKX6-2, NLGN1, NLRP1, NME9, NMNAT2, NMS, NOL4, NOS1AP, NOVA1, NOVA2, NPAS3, NPFFR1, NPFFR2, NPM2, NPSR1, NPTXR, NPVF, NPY2R, NR2E1, NRCAM, NRG3, NRGN, NRIP3, NRSN1, NRSN2, NRXN1, NRXN2, NSF, NSG1, NSG2, NSL1, NSMF, NTAQ1, NTM, NTN3, NTNG1, NTNG2, NTPCR, NTRK2, NTS, NTSR2, NUDCD3, NUDT21, NUDT3, NUTF2, NWD1, NXPH1, NYAP1, NYAP2, OAZ2, OC90, OCIAD1, OCM, ODAPH, OGDHL, OLA1, OLFM1, OLFM2, OLFM3, OLIG1, OLIG2, OMG, OPALIN, OPCML, OPRK1, OPRL1, OR13J1, OR1F1, OR2L13, OR2M4, ORAI2, ORC4, OTOF, OTP, OTUB1, OTUD7A, OTX2, OXT, P2RY12, P4HTM, PAAF1, PACC1, PACRG, PACS2, PACSIN1, PAFAH1B1, PAFAH1B2, PAFAH1B3, PAIP2, PAIP2B, PAK5, PALM, PANX2, PAPSS1, PAQR4, PAQR6, PAQR8, PARPBP, PAX6, PCDH10, PCDH15, PCDH17, PCDH8, PCDH9, PCLO, PCMT1, PCSK1, PDE6B, PDE6D, PDE6H, PDXK, PDXP, PDYN, PDZD7, PEA15, PEG10, PEG3, PELI3, PEX11B, PEX5L, PFDN2, PFDN4, PFDN6, PFN2, PGAP1, PGAP4, PGBD5, PGM2L1, PHACTR3, PHF24, PHLPP1, PHYHIP, PHYHIPL, PIANP, PIGX, PIN1, PIP4K2A, PIP4P2, PIRT, PITHD1, PITPNC1, PITPNM1, PJA2, PKP4, PLD3, PLEKHB1, PLEKHB2, PLPP4, PLPPR1, PLPPR2, PLPPR3, PLPPR4, PLPPR5, PMCH, PMP2, PNMA1, PNMA2, PNMA8A, PNMA8B, PODXL2, POLR2F, POLR2I, POLR2K, POLR3F, POLR3G, POLR3H, PON2, POU3F2, POU3F3, POU6F2, PPFIA2, PPFIA3, PPFIA4, PPM1H, PPME1, PPP1R17, PPP1R1B, PPP1R26, PPP2CA, PPP2CB, PPP2R2B, PPP2R2C, PPP2R5B, PPP3CA, PPP3R1, PPP4R4, PRDM12, PRDM13, PRDX5, PREPL, PRKACB, PRKAR1B, PRKCG, PRKCZ, PRMT2, PRMT8, PRNP, PRPF19, PRR18, PRR36, PRR7, PRRT1, PRRT3, PRSS56, PRTFDC1, PRXL2B, PSD2, PSD3, PSIP1, PSME3IP1, PSRC1, PSTK, PTER, PTH2R, PTN, PTP4A2, PTPN11, PTPN5, PTPRA, PTPRD, PTPRN, PTPRN2, PTPRO, PTPRR, PTPRT, PTPRZ1, PTS, PURG, QDPR, QKI, QRFPR, QTMAN, R3HDM1, R3HDML, RAB11FIP4, RAB15, RAB18, RAB22A, RAB26, RAB39A, RAB3A, RAB3B, RAB3C, RAB3IP, RAB40B, RAB4B, RAB5A, RAB6A, RAB6B, RABEP1, RAC1, RAC3, RALYL, RANGAP1, RAP1GDS1, RAP2A, RAPGEF4, RASGEF1A, RASGRF1, RASL10A, RASSF2, RBM11, RBX1, RCHY1, RCN2, REEP2, REEP5, RELL2, RESP18, RFK, RFPL2, RFTN2, RGR, RGS11, RGS17, RGS20, RGS4, RGS7, RGS8, RHBDD2, RHBDL1, RHBDL3, RIMBP2, RIMKLA, RIMS1, RIMS3, RIMS4, RIPPLY2, RIT2, RLBP1, RND2, RNF11, RNF112, RNF141, RNF157, RNF175, RNF182, RNF187, RNF208, RNF215, RNF220, RNFT2, ROBO2, ROGDI, ROM1, RORB, RPE65, RPH3A, RPRD1A, RPRML, RPS6KL1, RSPH1, RSPO4, RTL1, RTN1, RTN3, RTN4, RTN4R, RTP1, RTP5, RUBCN, RUFY2, RUFY3, RUNDC3A, RUNDC3B, S100B, SALL2, SALL3, SAMD14, SANBR, SAP18, SAPCD2, SARAF, SBK1, SCAI, SCAMP1, SCAMP5, SCD5, SCG2, SCG3, SCG5, SCGN, SCN1A, SCN2A, SCN2B, SCN3A, SCN3B, SCN9A, SCOC, SCRG1, SCRN1, SCRN3, SDC3, SDHAF4, SDR42E2, SEC11C, SEC14L5, SEC61A2, SEC62, SELENOT, SEMA4D, SEMA4F, SEMA6B, SEPTIN3, SEPTIN4, SEPTIN7, SEPTIN8, SERGEF, SERINC1, SERP2, SERPINI1, SEZ6, SEZ6L, SEZ6L2, SFXN1, SFXN5, SGCZ, SGSM1, SGSM2, SGTB, SH2D5, SH3GL2, SH3GL3, SHANK1, SHANK2, SHF, SHISA6, SHISA7, SHISA9, SHISAL1, SHISAL2B, SHTN1, SIAH3, SIRPA, SIRT2, SIX3, SKA2, SKP1, SLAIN1, SLC10A4, SLC10A5, SLC12A5, SLC15A5, SLC16A14, SLC17A6, SLC18A2, SLC18A3, SLC18B1, SLC1A2, SLC1A3, SLC1A4, SLC22A15, SLC22A17, SLC24A2, SLC25A18, SLC25A22, SLC25A23, SLC25A33, SLC26A11, SLC29A4, SLC2A11, SLC2A13, SLC2A6, SLC30A9, SLC32A1, SLC35B4, SLC35D3, SLC35F1, SLC35F3, SLC35F4, SLC35G2, SLC36A4, SLC38A8, SLC39A12, SLC45A1, SLC48A1, SLC4A10, SLC4A8, SLC5A11, SLC6A1, SLC6A11, SLC6A15, SLC6A17, SLC6A7, SLC7A14, SLC8A2, SLC9B2, SLCO1A2, SLCO1C1, SLF1, SLIT1, SLITRK1, SLITRK5, SMARCD3, SMIM13, SMIM17, SMIM18, SMIM29, SMIM8, SMOX, SNAP25, SNAP91, SNCA, SNCB, SNCG, SNN, SNORC, SNPH, SNRNP25, SNRNP27, SNRPN, SNTG1, SNU13, SNURF, SNX10, SNX27, SNX32, SOD1, SORCS3, SOWAHA, SOX1, SOX11, SOX14, SOX2, SOX8, SP9, SPAG16, SPAST, SPATA2, SPECC1, SPHK2, SPIN1, SPINK9, SPOCK2, SPOCK3, SPRYD3, SPRYD7, SPTAN1, SPTBN4, SPX, SRARP, SRGAP3, SRI, SRP9, SRPK2, SRRM3, SRRM4, SST, SSTR1, SSTR4, ST18, ST8SIA1, ST8SIA2, ST8SIA3, STARD3NL, STAU2, STH, STK32A, STK32C, STMN1, STMN2, STMN3, STMN4, STOML1, STOML3, STON2, STOX1, STOX2, STUM, STX1A, STX1B, STXBP1, STXBP5L, STXBP6, SUB1, SUGT1, SULT1C4, SULT4A1, SUMO3, SUSD4, SV2A, SV2B, SV2C, SVIP, SVOP, SYBU, SYN3, SYNDIG1, SYNDIG1L, SYNGR1, SYNGR3, SYNJ1, SYNJ2, SYNPR, SYT1, SYT11, SYT12, SYT13, SYT17, SYT3, SYT4, SYT5, SYT6, SYT9, TAC1, TAC3, TACR3, TAF13, TAFA1, TAFA2, TAFA5, TAGLN3, TAOK3, TATDN3, TBC1D13, TBC1D24, TBCB, TBKBP1, TCAF1, TCEA2, TCFL5, TECTA, TERF2, TERF2IP, TFAP2E, TFPT, THAP10, THRA, THY1, TM2D3, TMA7, TMCC2, TMED8, TMEFF1, TMEFF2, TMEM114, TMEM121, TMEM121B, TMEM126B, TMEM130, TMEM132A, TMEM132D, TMEM132E, TMEM144, TMEM145, TMEM14A, TMEM151A, TMEM151B, TMEM158, TMEM160, TMEM163, TMEM169, TMEM17, TMEM170B, TMEM178A, TMEM179, TMEM196, TMEM200C, TMEM222, TMEM229A, TMEM231, TMEM235, TMEM240, TMEM25, TMEM271, TMEM278, TMEM42, TMEM59L, TMEM63C, TMEM9, TMIE, TMOD2, TMTC4, TNIK, TNK2, TNKS, TNR, TOLLIP, TOMM20, TP53INP2, TPD52, TPH2, TPPP, TPPP3, TPRG1L, TRAK2, TRAM1L1, TRAPPC6B, TRH, TRIM2, TRIM23, TRIM37, TRIM41, TRIM46, TRIM67, TRIM9, TRPC7, TRPM2, TRPM3, TRUB2, TSC22D4, TSN, TSPAN3, TSPOAP1, TSPYL1, TSPYL4, TTBK1, TTC1, TTC19, TTC3, TTC7B, TTC9B, TTLL1, TTYH1, TTYH2, TUB, TUBA1A, TUBA1B, TUBB2A, TUBB2B, TUBB3, TUBB4A, TUBG2, TULP4, TUSC2, TVP23A, TXNL4A, UBAP1L, UBB, UBE2M, UBE2V2, UBE3D, UBL3, UCHL1, UCN, UGT8, UHMK1, UMAD1, UNC13A, UNC13C, UNC5A, UNC5D, UNC79, UNC80, UNCX, UQCC6, USP22, USP46, UTS2, VAMP1, VAMP2, VAPB, VAT1L, VAX1, VAX2, VGF, VPS26B, VPS35, VPS37D, VPS41, VPS53, VPS9D1, VSNL1, VSTM2A, VSTM2B, VSTM2L, VSTM5, VSX1, VTI1B, VWC2L, VXN, WASF1, WASF3, WBP2, WDR17, WDR47, WDR49, WDR7, WDR83, WNK1, WNT10B, WNT7A, WSB2, WSCD1, WWOX, YJEFN3, YKT6, YPEL4, YWHAB, YWHAE, YWHAG, YWHAH, YWHAQ, ZBED11, ZBTB8B, ZCCHC17, ZCRB1, ZDHHC14, ZDHHC22, ZER1, ZFAND2A, ZFP1, ZFP41, ZFP90, ZFR2, ZIC1, ZIC2, ZIC4, ZNF25, ZNF285, ZNF365, ZNF428, ZNF470, ZNF536, ZNF540, ZNF569, ZNF664, ZNF667, ZNF681, ZNF771, ZNF804A, ZNF853, ZNF883, ZSCAN1, ZSCAN18, ZSWIM9
Column: 41467_2020_20087_MOESM11_ESM.xlsx-Supplementary_Data_8B-FinucaneSEG_Brain_Hypothalamus
Caption: S-LDSC. We determined that the non-coding annotations retained the bulk of the overall signals (**8**)  Supplementary Dataset 8

Paper: PMC7721881 (part 30 of 81)
